Paper: PMC5992702
Gene lists read by software from the paper's tables and supplementary files (Rummagene). Names were converted to human gene symbols, whatever the organism studied; row order is not kept.

Column: 12885_2018_4567_MOESM1_ESM.docx-0-EPHA2
Caption: A custom panel of 395 cancer-associated genes (Additional file **1**)  Table S1. 395 targeted genes. Table of targeted genes. (DOCX 26 kb)
Genes (387): PCDHGB3, SPTBN1, SUPT4H1, DICER1, MAP3K1, BRCA2, CELF2, BICDL1, KDM5C, C22orf31, SLIT2, ZNF594, NF1, TRIO, ABL1, JAK3, PDGFRA, TM7SF3, UGT2B11, MITF, TSC2, NTHL1, RASGRP1, NSD1, OLFML2B, SYK, ATR, OR9A4, PAX5, PACRGL, HRAS, PCDHGA12, TSKU, PLD2, MAPDA, RAF1, TRIP10, MDM2, PCDHA11, ZNF750, ELF1, SDCCAG8, FNDC1, SYNCRIP, RSPO2, KMT2D, MAP2K4, POLR2M, MDM4, TGFBR1, ITGB6, RILP, DTX3L, FGFR1, MC3R, CDH1, CASP8, SMAD2, NKX2-1, ARID1B, ASPH, CCND2, JAK2, ADAM2, FGFR2, MUC5B, CLIP3, PIK3CB, ATN1, STK11, NOTCH1, BLTP2, IREB2, KALRN, FGFR3, MLH1, GAB2, SMARCA4, TBC1D16, ESR1, PARP10, PCDH18, PER2, CHD9, CDKN1A, NOTCH2, ATRX, APAF1, MBTPS1, HCFC1, HMGCR, RHEB, APC, NET1, FNDC3A, NFKBIA, MEF2C, PBRM1, ETFRF1, ERRFI1, AKT2, CUL1, LGI1, TMEM176A, OR5L1, ARID1A, IDH2, BNC2, MEN1, NOX4, CSNK2A1, KCNT2, POLI, ITGAL, BIRC6, KCNK16, RHOA, RB1, TET2, CPB2, TFDP1, ALAS2, BMPR2, FN1, PLG, CKAP5, DYNC2I2, EPHA3, ALKBH6, ARFGEF2, PEX2, IPO7, AURKA, CCND3, LSMEM2, PSIP1, MIMS2, ZNF835, PKD1, SFMBT2, ASXL1, ZNRF3, TSPAN31, LAMA2, MAPK1, SMG1, CDKN2A, ERCC2, APOB, CA4, LCMT2, C12orf57, GNL3, FBXW7, MGMT, SSH2, CRKL, CDK4, PRPF8, TENM2, MYZAP, NCR1, IGF1R, NOTCH3, MKRN2, RNF43, GNA11, EFCAB5, ELF4, PPP2R1A, RPSA2, SMG7, MAP2K2, QSER1, PABPC3, SMAD4, MYC, FUBP1, SIN3A, TAOK2, CYLD, PCDHA13, SNAPC3, ATM, GALNT6, GNB2, PCDHA9, ZBED6, PTPN14, TMEM176B, CHD1, MAP2K1, MSH6, HERC2, GNAQ, ALS2CL, CUL3, RENBP, TAF8, BRCA1, ERBB2, MYH9, CTCF, SLC4A1AP, CSDE1, RET, HLA-B, TGFBR2, SPTAN1, C1S, ADGRL2, EP300, AGO3, MAN2C1, BRAF, PTCH1, ZC3H13, ERBB3, NPM1, CDK6, RAC1, IKBIP, PRKAG1, ENO2, IRF6, B2M, TJP2, JMJD7-PLA2G4B, DSP, RALGAPA2, RIPK4, ARHGEF6, GNAS, BAP1, SMARCB1, CCNE1, CSMD3, RARA, ARID2, MSH2, MAP3K12, TLCD3A, NAA10, PCDHGA8, WIPF1, MET, EGFR, ARHGAP35, C1orf74, HLA-A, TSC1, N4BP2L1, FBLN5, KMT2A, KCTD21, RPS6KL1, ABCG1, AKT1, TOR2A, MYD88, NFE2L2, NLRP12, FLT3, KPRP, IFRD2, PGAP3, PCDHA2, CDK12, KRAS, SMO, ARAF, NLRP13, DDR2, XPO1, RAB35, BCL9, CTNNB1, NFATC1, AKT3, KDR, SMAD3, BAZ2B, DNMT3A, PIK3R1, TC2N, UROC1, MED12, ANKS1B, NCF2, CCNH, THSD7B, XRN1, TRAF3, USP35, KCNK17, PPP1R16B, ALK, CDKN2B, MPL, WT1, KCNIP4, NRXN3, ERBB4, AR, PIK3CA, NCKAP1, ENPP1, HNRNPCL1, PIM1, FLCN, PLXNB3, FAT2, MYO1C, LINGO2, EZH2, KDM6A, SELP, NOP2, FIP1L1, BCL11A, TARBP2, IDH1, FLACC1, NSD2, SPTA1, CLVS1, CDKN1B, FOXP1, CCAR1, TP53, PAK6, PTEN, CIT, PLCB4, PARP9, UNC5D, CREBBP, MCL1, TRA2B, TBCD, VHL, CCDC40, GAA, NRAS, CCND1, ZC3H11A, GEMIN4, ARID5B, RASA1, KIT, NLGN3, OCRL, SLX4, NF2, CATSPER1, SRPK3, CHD4, SCN1A, IQSEC3, MSR1, CEBPA, FAT1, ABTB2, TBL1XR1, BUB1B, F5, SMC1A, EPHB3, IQGAP1, COL6A2, BPTF, NCOR1, GH2, CIITA, WRAP53, LPA, MAP4K3, PKHD1L1, DAGLA, PDE12, DLST, MICAL2, NALCN, DDX3X, MAPK3, ZNRF4, SH2D3C
